Paper: PMC9638098
Source: Rummagene, which extracts columns of genes from supplementary tables. Genes are given as human symbols even where the study used another organism, and not in the table's order.

Column: fonc-12-968110.nxml--Cycle
Caption: for half a year, and no disease progression has occurred until June 2022 ( **Table 1**)  The whole treatment process of the patient ,including date, treatment regimen, cycle and the changes of hematological indicators (CA19-9, CEA, LDH, WBC, NEU, HGB and PLT)_C1C2C3C4C5C6C7C8-
Genes (6): C6, C3, C2, C7, C5, C4A
